Paper: PMC11758979
Gene lists read by software from the paper's tables and supplementary files (Rummagene). Names were converted to human gene symbols, whatever the organism studied; row order is not kept.

Column: mmc1.pdf-0-mutation
Genes (20): AGO2, TP53, NOTCH3, KIT, TERT, CDK4, ATM, GLI1, HMGA2, CDKN2A, RICTOR, MLH1, PDGFRA, ERBB3, PPM1D, MSH3, TP53BP1, MDM2, LGR5, CDKN2B

Column: mmc3.xlsx-Supplementary_Table_1-Unnamed_1
Genes (46): CIC, FAT1, FANCD2, FOXP1, MRE11, TSC1, HNF1A, PTPRD, EP400, ATM, EPHA7, MSH6, MED12, POT1, ATRX, TP53BP1, SMARCA4, PTEN, MLH1, MAP3K1, TOP1, ARID4A, DIS3, MSH3, CHEK2, APC, CDKN1A, FH, KMT2D, DICER1, NSD1, MGA, NOTCH3, H1-3, INPP4B, PPM1D, PDGFRA, CREBBP, PAX5, ARID4B, SOX17, SPEN, KMT2B, TP53, PIK3R1, BRAF

Column: mmc3.xlsx-Supplementary_Table_1-Unnamed_8
Genes (5): MGA, MTAP, CDKN2B, CDKN2A, MLH1

Column: mmc3.xlsx-Supplementary_Table_1-Unnamed_12
Genes (37): TP53BP1, JAK1, MLH1, DIS3, TOP1, ARID4B, CREBBP, DICER1, SETD2, FOXP1, MRE11, CDK12, PALB2, PAX5, NSD1, MSH3, SPOP, ZFHX3, SPEN, SLX4, TP53, APC, BLM, CIC, SUZ12, KMT2C, BAP1, ATM, BARD1, NF2, RB1, SOX17, RAD21, SMARCB1, WT1, KMT2B, KMT2D

Column: mmc3.xlsx-Supplementary_Table_1-Unnamed_18
Genes (34): CCND3, ERBB3, CXCR4, PDGFRA, MYC, CD274, EGFR, RAC1, CDK4, AKT2, JAK2, MAPK1, NKX2-1, PDCD1LG2, LGR5, CCNE1, UBR5, KDR, CARD11, MDM2, RICTOR, MERTK, ETV1, BAALC, ACKR3, AXL, HMGA2, KIT, VEGFA, PIK3CA, TERT, FOXA1, GLI1, SETD3

Column: mmc3.xlsx-Supplementary_Table_1-Unnamed_20
Genes (5): KMT2A, MTAP, CDKN2A, CBL, MGA

Column: mmc3.xlsx-Supplementary_Table_2-Unnamed_1
Genes (16): FLCN, NF1, ATR, NOTCH2, TP53, HRAS, FOXP1, RAC1, RPL5, ARHGAP35, MLH1, CIC, EP300, CUX1, ARID2, TGFBR2

Column: mmc3.xlsx-Supplementary_Table_2-Unnamed_8
Genes (58): AKT2, PDGFRA, VEGFA, FGF3, STAT6, PPM1D, ARID2, PHOX2B, CCND2, PRKDC, BIRC3, KIT, ETV1, PRAME, KDM5A, TERT, RAC1, KMT2B, TRIP13, CDK4, PIM1, IRF4, EGFR, ERF, CCNE1, MAPK1, FGF19, MDM2, CDKN1A, KDR, CRKL, CIC, LMO2, PMS2, MYBL1, CCND1, GLI1, DROSHA, IGF1R, ERBB3, AXL, YAP1, PGR, IKZF1, REST, CD79A, AGO2, NOTCH2, RICTOR, CARD11, IL7R, RAD52, SDHA, CCND3, INHBA, INHA, FGF4, WT1

Column: mmc3.xlsx-Supplementary_Table_2-Unnamed_9
Genes (7): SMARCA2, CDKN2A, RET, CRLF2, MTAP, RUNX1, CDKN2B

Column: mmc3.xlsx-Supplementary_Table_2-Unnamed_10
Genes (8): HMGA2, ATRX, FAT1, TERT, CDK4, MED12, KMT2D, SEC22B

Column: mmc3.xlsx-Supplementary_Table_2-Unnamed_11
Genes (7): GRIN2B, TERT, CEP89, NOTCH2, ATRX, SDHA, LRP1

Column: mmc3.xlsx-Supplementary_Table_3-Unnamed_1
Genes (6): TP53, SETD2, EIF1AX, NSD1, NFKBIA, CDKN1A

Column: mmc3.xlsx-Supplementary_Table_3-Unnamed_8
Genes (54): FGF19, ERCC3, HRAS, TCF3, PIM1, MAPK1, YAP1, RICTOR, TNFAIP3, PMS2, CCND1, RPS6KB2, FYN, PREX2, CDKN1A, GNAS, GLI1, FGF3, KIT, FGFR1, AURKA, LATS1, ETV1, CARD11, SOX9, CDKN1B, ARID2, DOT1L, RAD21, EGFR, VEGFA, FGF4, KEAP1, RAC1, INSR, ERBB3, STK11, PDGFRA, MDM2, KDR, PRDM14, JAK2, SDHA, AGO2, IFNGR1, ELOC, CCND3, SMARCD1, CDK4, TERT, KDM5C, KMT2D, BIRC3, NOTCH2

Column: mmc3.xlsx-Supplementary_Table_3-Unnamed_9
Genes (19): CDKN2B, NOTCH1, DNAJB1, FGFR2, CRLF2, CDKN2A, GNA11, KDM6A, BCOR, TEK, TRAF2, EIF1AX, PAX5, CALR, ZRSR2, SMARCA4, EGFL7, CXCR4, LATS2
